Paper: PMC12266520
Source: Rummagene, which extracts columns of genes from supplementary tables. Genes are given as human symbols even where the study used another organism, and not in the table's order.

Column: main.nxml-Table_2-Antibody_name
Genes (8): BCL2, BCL2L11, CAT, FOXO1, GPX3, PRDX3, SOD1, SOD2
